Paper: PMC5884424 (part 4 of 6)
Gene lists read by software from the paper's tables and supplementary files (Rummagene). Names were converted to human gene symbols, whatever the organism studied; row order is not kept.

Column: NIHMS74384-supplement-Supplementary_table_5.xlsx-deg_HSC_vs_MLP_up-hgnc_symbol
Caption: any hierarchical relationships, was further analyzed through pairwise comparisons (Fig. 4e, Supplementary Fig. 4e, **Supplementary Table 5**)
Genes (337): AP2B1 NHSL1 PTK2 RABEPK CLEC9A LEPROT AXL IMPA1 PDE4D LIMCH1 MORN2 RASAL2 DPYSL2 MCTP1 ETV5 SDCBP PDZD8 STON2 ALG10B NAP1L3 PLS3 FAM3C CCND2 CLINT1 CDCA7L FAM124B FAAP20 CLDND1 BEX1 AEBP2 KIT SMARCA1 BCAT1 SLC25A27 PPA1 MCTP2 MACC1 UGGT2 SMU1 ZNF426 MTMR6 ABHD14A PARP8 IPO11 MTIF2 ISCA1 NUCB2 SMIM10 CALCOCO2 PRKACB CRHBP BIRC2 SLC39A6 SRSF6 NBR1 DGKE SERPINB1 DLD NMD3 UGDH HIF1A PGK1 ATP6V0A2 EHD2 ST3GAL6 CEMIP2 GNAI1 SLC10A5 FHL2 SAR1A WSB1 ANKRD6 SLC39A8 INIP PNRC2 TWSG1 UBA5 ELN ANXA5 RNASE1 SLC35F2 MPL GLO1 TSC22D2 BEX3 ANKRD28 ERG PHACTR1 CAT MDK SLC38A5 MBNL1 LATS2 PDZD2 KNTC1 CPVL NUP155 EAF2 SORL1 BAG2 SLC22A17 EOGT STAP1 RFTN1 MYCT1 USP11 FAM171B STRN3 THEMIS2 GADD45A EPOR FAM111A PEAR1 MGST1 RAP1A MLLT3 KBTBD2 ETAA1 CACYBP SNTB1 SKAP1 ZNF555 TMEM163 DRAM1 EGR1 ACVR2B MOSPD3 HLF VMP1 CREBL2 EPHX2 CCNDBP1 B3GNT7 PJA1 SLCO3A1 PTGS1 MECOM ZNF10 PFN2 EID1 PPP2R5C SELL CFH SERPING1 GPBP1L1 NKAIN2 MEIS1 GNB4 RDX PDIA6 TANC1 ATXN1 SFXN1 RHOBTB1 RCBTB1 PLOD2 CCNH PREX2 TPST1 POLR3F NR4A1 FOSL1 DLK1 PTPRD INTS6 PDGFC PROCR CNN3 TULP4 CEP20 VLDLR CAPN11 PPIE PLEKHG4B TCN2 NR4A3 MYB ALDH1A1 CYRIA CD109 SYPL1 SPIRE1 ZNF614 NUDT6 PRPF39 DTL SRGN GBP4 ALDH6A1 ZNF662 DIPK1B GNA13 TMEM106B RMND5A ZNF711 CSNK2A2 RRAS PARP9 SKIL RIN2 IRAK3 PDE6D GALNT14 LRRC70 ATP2B4 APLF MAGED2 ZNF410 MPI PLAC8 YES1 YWHAZ CD55 EGR3 EPGN ATP6V1E2 ITM2A TMED5 SPTBN1 RAB3D TOR1AIP1 ZBTB16 RAB33B NOG CRYGD LDOC1 TRO PPP1R9A GFPT1 PLEKHA3 AGPAT4 NFIA PER2 AASS NT5M STRADB PLA2G12A NT5DC2 MEST CCNE2 PTPN11 CD164 SNAPIN SPIN4 NFIB ARCN1 CCDC152 PON2 LONRF1 NEK3 TSPYL1 CDC7 PPP1CB CSF3R GYG2 BZW2 BEX4 RIPK2 SLC25A32 FGD5 IL6ST THUMPD1 JAK3 ALCAM BRCA2 LTA4H NRSN2 VWA5A BRAF FREM1 HMGA2 GLYATL2 NR6A1 MIX23 SOCS2 HOXB3 FHL1 RPUSD2 FKBP9 YWHAE KLRG1 LGALS8 PDE4DIP TMEM123 DST CRIM1 SH2B3 ADA2 ATP6V0A1 BCL6B PJA2 FOXO1 ARMCX4 TAPT1 TAL1 PRKAR2B STK26 KLF9 ID3 HSPD1 MSRB3 FASTKD1 IDNK FSTL1 PELO NUP188 HMGN4 TRH SVOPL MORF4L2 EXOSC3 GSTM5 RMP64 CLIC2 PPM1H GNAI3 THRB NT5C3A SMS STK17B SORBS1 AREG BORCS5 RIT1 BTN3A3 CD84 NAMPT TAFA2 GTF2H5 CLEC14A AMFR SUGT1 GSAP HEBP1 GHITM ANXA7 TPP2

Column: NIHMS74384-supplement-Supplementary_table_5.xlsx-deg_HSC_vs_CMP_up-Unnamed_0
Caption: any hierarchical relationships, was further analyzed through pairwise comparisons (Fig. 4e, Supplementary Fig. 4e, **Supplementary Table 5**)
Genes (72): FKBP9 ABCA13 GPR162 PATJ GBP4 HLA-DMB PLEKHG1 MDGA2 SPRYD3 IQSEC2 SETD7 RCC1 CD53 JAML TTC13 MEF2C ELAVL4 CXCL10 NKIRAS1 HLX HLA-E PLAC1 USP53 EFCAB13 MLLT3 PIK3CG AFAP1L2 MEIS1 IDS HLA-DRB1 ANKRD26 TAS2R4 PROCR PIM3 HMGA2 TSC22D3 NUP62CL LDB2 MCF2L PLPPR2 FBXO32 HES1 DYRK2 SOCS2 DRC11 PLAT KLF10 SBF2 KCNK17 STAB1 CLIC2 LILRB2 CLEC14A ZNF324 IL16 HLA-DQB1 VNN2 GNG11 ZFP36L2 TRIM22 CSGALNACT1 ANXA3 PPP2R5C IRF1 LRCH1 ABCB1 HLF VSIR CDH2 NRIP1 IGF2BP2 TCF4

Column: NIHMS74384-supplement-Supplementary_table_5.xlsx-deg_HSC_vs_CMP_up-hgnc_id; NIHMS74384-supplement-Supplementary_table_5.xlsx-deg_HSC_vs_CMP_up-hgnc_symbol
Caption: any hierarchical relationships, was further analyzed through pairwise comparisons (Fig. 4e, Supplementary Fig. 4e, **Supplementary Table 5**)
Genes (71): PROCR PIK3CG CXCL10 ZNF324 CDH2 TTC13 IQSEC2 TAS2R4 STAB1 DYRK2 CD53 MCF2L NKIRAS1 CLEC14A FKBP9 LRCH1 SPRYD3 PIM3 ZFP36L2 VSIR IRF1 HLF SBF2 PLEKHG1 AFAP1L2 TSC22D3 KCNK17 FBXO32 CSGALNACT1 TRIM22 GBP4 LILRB2 RCC1 GNG11 NRIP1 IDS PLAT MEIS1 ABCA13 ABCB1 LDB2 ELAVL4 HMGA2 CLIC2 HLA-DQB1 HLA-E NUP62CL PATJ SETD7 DRC11 PPP2R5C EFCAB13 ANKRD26 SOCS2 IGF2BP2 HLA-DRB1 MDGA2 PLAC1 HES1 MEF2C HLA-DMB IL16 HLX GPR162 USP53 JAML KLF10 MLLT3 VNN2 ANXA3 TCF4

Column: NIHMS74384-supplement-Supplementary_table_5.xlsx-deg_HSC_vs_GMP_up-Unnamed_0; NIHMS74384-supplement-Supplementary_table_5.xlsx-deg_HSC_vs_GMP_up-hgnc_id
Caption: any hierarchical relationships, was further analyzed through pairwise comparisons (Fig. 4e, Supplementary Fig. 4e, **Supplementary Table 5**)
Genes (121): PREX2 NFIB HIF3A HES1 ABCA13 CCNH DCAF8 PLAT ARHGAP31 MITD1 MYCT1 AMPD3 MLLT3 PHACTR1 NRIP1 HYLS1 GADD45A LPP AGO3 CD164 PARP8 NPR3 EVA1C BMERB1 PCDH9 RAB27B GFOD1 TM2D3 COL6A2 PPP2R5C VSIR CXCL10 MECOM GDPD1 SGIP1 TSC22D2 TRIM32 IRF1 USP18 CYTL1 MAGEE1 NPAS3 MYL9 GALM SLC2A3 FBXO38 MCF2L RNASE1 RAPGEF2 PDLIM3 RIC3 ARHGAP20 PXDC1 NLRP1 MEIS1 CACNA1F TANC1 SYTL4 FREM1 F11R C6orf120 FARP2 AFF1 EMCN CLIC2 IGF2BP2 PIR MMRN1 EGLN3 FLT1 ZNF532 ASAP1 ZNF184 TSC22D3 SRPX2 CLEC14A GATA3 HLF RSRP1 NFIA BTG2 FGFR1OP2 HLA-DQB1 KLF10 SPINT1 CRHBP RBM5 PER1 H2BC4 CTNNA1 ETS1 ZNF334 MDK EPPK1 LIMS1 PFN2 ANXA3 RASSF6 DRC11 OXNAD1 MYH10 EPOR ZNF331 NR4A1 CHRM3 SOCS2 SLC6A16 NKAIN2 WBP2NL ZNF546 CNKSR3 HLA-E NR4A2 ZNF394 TRIM22 HMGA2 SLC22A17 ELMO1 ZMYND8 IL18BP IDI1

Column: NIHMS74384-supplement-Supplementary_table_5.xlsx-deg_HSC_vs_GMP_up-hgnc_symbol
Caption: any hierarchical relationships, was further analyzed through pairwise comparisons (Fig. 4e, Supplementary Fig. 4e, **Supplementary Table 5**)
Genes (120): MLLT3 ETS1 HYLS1 NKAIN2 WBP2NL AMPD3 NR4A1 MEIS1 FLT1 ZNF184 ZNF532 HES1 CNKSR3 TRIM32 NLRP1 SPINT1 FGFR1OP2 FREM1 ABCA13 FARP2 EPOR HMGA2 MYH10 ARHGAP31 GDPD1 IGF2BP2 C6orf120 RAPGEF2 NFIB AFF1 ARHGAP20 GATA3 VSIR RAB27B GADD45A TRIM22 CHRM3 RIC3 FBXO38 CD164 PFN2 HIF3A PDLIM3 SLC6A16 CLEC14A ZNF331 CACNA1F MYL9 IL18BP USP18 NRIP1 DRC11 BMERB1 RASSF6 MITD1 ZNF546 EGLN3 PCDH9 PER1 BTG2 OXNAD1 TSC22D2 GALM LIMS1 CXCL10 SGIP1 HLF SLC2A3 NFIA ZNF334 PIR SYTL4 TANC1 TSC22D3 MECOM EMCN LPP SRPX2 NPR3 MCF2L CRHBP F11R RSRP1 SLC22A17 ASAP1 ZMYND8 CCNH CYTL1 MDK EPPK1 GFOD1 ANXA3 SOCS2 ZNF394 MMRN1 PHACTR1 HLA-E MAGEE1 PREX2 AGO3 TM2D3 ELMO1 PPP2R5C HLA-DQB1 IRF1 PXDC1 COL6A2 DCAF8 PLAT CTNNA1 KLF10 RNASE1 PARP8 NR4A2 NPAS3 EVA1C RBM5 CLIC2 MYCT1 IDI1

Column: NIHMS74384-supplement-Supplementary_table_5.xlsx-deg_HSC_vs_MEP_up-Unnamed_0
Caption: any hierarchical relationships, was further analyzed through pairwise comparisons (Fig. 4e, Supplementary Fig. 4e, **Supplementary Table 5**)
Genes (514): PRR5L SMCHD1 PRAM1 GJA5 OPTN IRF2BPL PRKD2 CHRM3 INTU VSIR FGD5 SP100 TNFRSF1B GLIPR1 ID2 RBPMS GRK5 RICTOR SVIL KMT2E BTG1 C19orf47 TSC22D2 BAALC STARD9 ZNF233 ADAM28 HOXA3 ELK4 FGFR1 DUSP2 IER2 PRKAA1 FHIP2A HHEX CSRNP1 PDLIM3 KCNQ1 IRF8 CD99 FCHSD1 PDE4B ERGIC1 PLCB1 CD34 GFI1 PRKCH RELL1 IL6ST ITSN2 SYT1 DST ARSG ST3GAL5 ID3 ST18 STYK1 FOSL1 CRYBG1 NKIRAS1 IFI44L MBNL1 ABCA13 ARRDC2 LATS2 HOPX DPYSL3 TFPI SLCO3A1 ATP2B1 VLDLR ITM2C LRRFIP1 LY6G5B ARAP2 RASSF6 CRHBP AFAP1L2 ZNF397 EGR3 PDE1A RBM5 HMGN1 IRGQ ETV3 OGT OFD1 SPIRE2 KAT6A YTHDC1 ANKRD29 ADAM19 LAPTM5 GATA3 PRKCB CDA CBX4 NAV1 SIRPA ERG IRF1 NFKBIA FTH1 TMEM140 HLA-DQB1 MATN1 CXCL10 TSSK4 EPHA1 VIM LRBA MTMR6 TSC22D3 HLA-DMA CSGALNACT1 TCIM SORBS3 FLNB TUBA4A KLF2 MARF1 PDLIM2 ZBTB4 GNA13 MDK SLC2A3 ZNF423 PARP14 HLA-A TAOK3 LPP MTARC2 NPAS3 CHRDL1 HLA-DRA SLC30A4 MYH7B EZR BTN3A1 ZBTB21 SNX9 ADGRG1 CD74 DYRK1A INAFM2 INPP5D CD52 FCMR IL1R1 NPR3 CEACAM4 HLA-DMB SBF2 ITGA5 TRIM22 TOB1 PRDM16 PPP4R2 LDLRAP1 PPP1R16B TAMALIN TIMP2 SHISA2 ZFP36 CYLD EMP1 HLX MCF2L CFLAR CLEC7A CALCOCO2 TTC9 DDX17 H1-0 TP53INP1 PARP8 LST1 LDLRAD2 ARL4C ITGA2 NKAIN2 SETBP1 CD44 BHLHE40 HLA-DOA PIK3C2B CCNH CLIP4 FAM43A PHF11 EIF5 OAS2 KLHL24 KLF7 CSF3R EPB41L3 HLA-DQB2 P3H4 PER1 GAS7 WSB1 IL3RA MCL1 JCHAIN LILRB2 HBEGF TXNIP LRRK1 FAM3C TRIO TLCD5 DCAF8 AFF3 SCN3A SFXN1 RGPD5 PLAT USP36 HIF3A AASS GBP4 HYLS1 FSIP2 CCNL1 PBXIP1 SPTBN1 MME ATP8B4 TNFSF8 SESN1 HLF MMRN1 PIM3 RC3H2 SLC5A5 EGR1 LPIN1 PROCR VAV3 HLA-DPB1 ATF3 CXCR4 PIK3R1 ATXN7L3 ANKRD28 HDAC9 APPL1 TMEM273 FXYD6 FMNL1 SFXN3 CYTH1 DMTF1 ATP10D ZNF467 ARHGEF40 UTRN GUCY1A1 CLEC2D SENP7 MAML2 TRPS1 XIRP2 NFATC4 F11R SPNS3 NCALD ABCB1 LIMCH1 MAST4 WDR91 DENND5A INSYN2A KLF10 IGF1R PTPRC PROB1 AREG NPDC1 CLCF1 LONRF1 CCDC144A RNF220 IFITM3 CBL KLF13 ELK3 SIM2 HES1 WBP2NL RAPGEF2 PHACTR1 VAMP2 CARD8 SLC60A1 SPATS2L NAMPT BAHCC1 SYNE3 PLEKHA1 LDB2 IRAK3 FLT3 SLC30A3 ZKSCAN1 MYO5C RCSD1 MZB1 ISCU INTS6 ALCAM ZNF532 GIMAP2 HLA-F HLA-B EMCN RNF125 DOCK8 ODF2L TRIM56 JDP2 TIPARP RILPL2 ADCY4 DAPK1 H2BC21 JUND PLAGL1 C16orf54 RBM38 PLAC1 TCF7L2 TLCD2 FBLN5 HLA-DPA1 ANKRD13D GBP2 DRAM1 LPAR6 PPP2R5C RIC3 ICOSLG HLA-DRB1 DUSP6 ARID1B ZFP36L2 HYDIN CD48 MEF2C KLHL3 CYRIA PLXND1 ZYX GPR162 DDX60L LDLRAD4 ADGRG6 HLA-DQA1 SLC25A32 NLRP1 IFI16 TPT1 PTPRE HLA-C GSN SGCE TFEC ZNF597 FOSB PTK2B BMP4 DUSP1 MCTP1 IQANK1 FLT1 CNOT11 ARPC5L SNX10 PTGS2 MSI2 PAWR MCOLN2 SCAPER ZFHX3 MAP3K8 TTN CTTNBP2NL HECW2 CDKN1A TNFRSF1A RFLNB NINJ1 HLA-E ELN STX3 TNRC6B ARHGEF17 YPEL5 GPRIN3 STX16 CNTRL F3 REL LY96 MEIS1 ANKRD36 NKTR SPINK2 KLF6 RASSF2 FNBP1 TARBP1 MDGA2 SORL1 SNRK HIF1A SKAP1 ISG20 AKAP13 ZNF83 MPO BST2 CD109 POU2F2 RAB21 BTG2 LSP1 FAM111A PRSS2 DICER1 ADA2 LRCH1 PELI1 MYH9 HNMT JUP NPTX2 ITGA6 TMEM163 IL24 CLEC14A PREX2 MN1 MIDN ITM2B NCKAP1 CTSG U2AF1L4 UBE2H JUNB CYTIP SETD7 PKN2 PATJ TNFAIP2 JAML ME3 PACS1 TCF4 PLEKHO1 VAMP5 SLC35E1 IRAK2 KDM5B SOCS2 ZC3H12A TIAM2 NRIP1 FOXO1 PLEC L3MBTL4 NAGK RHPN1 EZH1 ARHGAP27 NOG CFI ST3GAL6 DACT1 EPPK1 CPNE2 SLC2A5 RANBP2 BCL3 MPZL2 MECOM SETX ATP8B2 SDK2 INPP4B IGF2BP2 PRUNE2 PIK3CG CRIM1 GPNMB SELL HMGA2 TLR6 FOS GFOD1 IDS FOSL2 AKNA DRC11 PROM1 GNG11 RETREG1 ANK3 SPP1 RGL4 MLLT3 TMEM63A HABP4 TACC1

Column: NIHMS74384-supplement-Supplementary_table_5.xlsx-deg_HSC_vs_MEP_up-hgnc_id
Caption: any hierarchical relationships, was further analyzed through pairwise comparisons (Fig. 4e, Supplementary Fig. 4e, **Supplementary Table 5**)
Genes (514): DDX17 MBNL1 RASSF6 ZNF597 IRAK3 TTC9 SESN1 KLF7 NCKAP1 GFI1 RNF125 DACT1 NFKBIA TRPS1 FGD5 NAMPT IRF2BPL DAPK1 NCALD TIAM2 P3H4 SNX10 EMCN GBP2 CFLAR ARID1B NKIRAS1 HLA-C RILPL2 GPNMB TPT1 RFLNB TNFRSF1B MPZL2 STYK1 GUCY1A1 PTK2B SGCE PRKD2 MEF2C HLA-DRB1 MYO5C H1-0 HIF1A FLT3 ELN MAML2 FCHSD1 EZR FCMR WBP2NL MMRN1 NINJ1 ZFP36 ADGRG1 SELL YTHDC1 SHISA2 CLCF1 TTN GIMAP2 USP36 IRAK2 MAST4 SP100 RETREG1 ATP10D RELL1 KLF10 INPP4B CFI APPL1 NRIP1 MATN1 SPIRE2 CALCOCO2 ELK4 CNTRL PROB1 ZNF233 BAALC GBP4 LSP1 INTU PARP8 CEACAM4 CLEC14A C16orf54 HLA-A F11R ERG SYT1 DST ADCY4 STX16 IFI16 PLXND1 SLC2A5 FOXO1 PBXIP1 LY96 CRIM1 ARL4C LRRFIP1 OPTN HLA-B PPP1R16B HDAC9 PLEKHA1 GLIPR1 ZBTB4 PDLIM3 UTRN FOSB ATXN7L3 LST1 FOS PROCR ZBTB21 HLF PLAGL1 CLEC7A PACS1 WDR91 DRAM1 HYDIN AASS KCNQ1 LATS2 DICER1 ADAM19 MN1 ZNF467 ZC3H12A ANK3 PAWR FXYD6 MARF1 ABCA13 HLA-DPA1 DENND5A RBM5 DRC11 ST3GAL5 PPP2R5C DOCK8 MAP3K8 CSF3R ANKRD13D IGF1R HABP4 PLAC1 SFXN1 BTG2 ARHGEF40 AREG TCIM HLA-F DMTF1 MDK MPO PTPRC ARSG MYH9 CYTH1 IL6ST ANKRD29 VIM AFF3 TRIO SLC25A32 KLF6 GFOD1 MEIS1 CTTNBP2NL PLCB1 IRGQ ARAP2 FHIP2A MSI2 MTARC2 ANKRD28 ATF3 CD52 HMGN1 NKTR SPTBN1 CXCL10 OGT EIF5 CCDC144A TIMP2 SNRK CHRDL1 ISG20 ZYX JAML INPP5D GAS7 PKN2 NAGK FLNB VAMP5 BMP4 KLHL3 RNF220 JCHAIN ID3 ADA2 HYLS1 TMEM163 SNX9 PIK3CG HLA-DOA LRCH1 RGL4 VSIR TAOK3 PER1 IL24 MTMR6 ADAM28 HECW2 FAM3C SENP7 HIF3A FBLN5 IL1R1 LY6G5B WSB1 POU2F2 HLA-DQA1 TNFAIP2 HLX HES1 AFAP1L2 RAPGEF2 HMGA2 ODF2L PTPRE ZNF816-ZNF321P SFXN3 LDB2 PELI1 KLHL24 HNMT EGR1 INAFM2 MCTP1 ABCB1 HLA-DQB2 LPIN1 HLA-DPB1 JUNB PHF11 NAV1 ELK3 PLEKHO1 JUP NPDC1 CXCR4 SBF2 PRKCB FSIP2 PATJ SORBS3 ARPC5L CD99 MYH7B H2BC21 EZH1 RGPD5 ST3GAL6 SLC30A4 TUBA4A FOSL1 PHACTR1 TSC22D2 LRBA ZFP36L2 TFPI PARP14 CBL SLC60A1 PLAT PRSS2 DCAF8 DUSP6 HLA-DQB1 TCF4 XIRP2 BTN3A1 TLR6 PDLIM2 SOCS2 ERGIC1 ANKRD36 AKAP13 VLDLR RASSF2 IRF8 RC3H2 VAMP2 MIDN SCN3A TOB1 PRUNE2 BST2 ITGA5 IDS HOPX SKAP1 PTGS2 SPNS3 MME TRIM22 ICOSLG ARHGEF17 INSYN2A TMEM140 STX3 L3MBTL4 HBEGF GRK5 CCNL1 TLCD2 TMEM63A TXNIP ETV3 ISCU FGFR1 CRHBP CYTIP U2AF1L4 RICTOR DUSP2 IER2 TARBP1 AKNA TSSK4 PRKCH NOG LPAR6 PIK3C2B DYRK1A HOXA3 CD109 UBE2H ARRDC2 CNOT11 SCAPER SIRPA FAM43A PIK3R1 RCSD1 IFITM3 MCOLN2 TIPARP DPYSL3 GPR162 CCNH ZNF532 PRAM1 ME3 CYRIA RANBP2 PRR5L MCL1 ZFHX3 CD34 SLC30A3 ITM2C TSC22D3 TNFSF8 GNG11 CBX4 F3 HLA-DRA LDLRAP1 INTS6 CYLD MCF2L TAMALIN MDGA2 TFEC YPEL5 GJA5 CD74 FNBP1 SPATS2L SPINK2 TACC1 HLA-DMA ADGRG6 SLCO3A1 KLF2 ID2 BAHCC1 NPR3 CDKN1A CSRNP1 SMCHD1 FMNL1 SLC5A5 ALCAM MZB1 LILRB2 PDE1A ZNF397 TRIM56 SLC35E1 SORL1 CRYBG1 LIMCH1 PRKAA1 IGF2BP2 PIM3 BCL3 EMP1 CD48 ITGA2 IRF1 IFI44L STARD9 SETBP1 SPP1 ATP8B2 HLA-DMB NKAIN2 BTG1 PLEC KMT2E GATA3 CDA KLF13 HLA-E C19orf47 NLRP1 HHEX RHPN1 FTH1 OFD1 NFATC4 EPB41L3 ZNF83 TNFRSF1A LDLRAD4 BHLHE40 DUSP1 JUND CARD8 ITGA6 SDK2 CHRM3 KDM5B FOSL2 MECOM CPNE2 LPP RBPMS GPRIN3 RBM38 EPHA1 ATP2B1 ST18 LAPTM5 NPAS3 SLC2A3 GNA13 JDP2 SETX ARHGAP27 LRRK1 PRDM16 EPPK1 IL3RA SVIL CD44 ZKSCAN1 TLCD5 FAM111A PROM1 CLEC2D RIC3 CLIP4 MLLT3 CSGALNACT1 TNRC6B ATP8B4 KAT6A ITSN2 ITM2B FLT1 REL CTSG ZNF423 TMEM273 VAV3 PDE4B PPP4R2 LONRF1 SIM2 GSN PREX2 EGR3 TCF7L2 RAB21 LDLRAD2 NPTX2 SYNE3 TP53INP1 OAS2 SETD7 DDX60L

Column: NIHMS74384-supplement-Supplementary_table_5.xlsx-deg_HSC_vs_MEP_up-hgnc_symbol
Caption: any hierarchical relationships, was further analyzed through pairwise comparisons (Fig. 4e, Supplementary Fig. 4e, **Supplementary Table 5**)
Genes (514): JUND BHLHE40 LPIN1 SGCE LAPTM5 HLA-DPB1 LDLRAD4 MMRN1 TUBA4A IL1R1 ST18 IER2 FGFR1 ARAP2 RELL1 SLC35E1 F3 PDLIM2 STX3 GPNMB ATP2B1 ARID1B FAM43A KLF6 ID3 MCF2L EPPK1 EMP1 RILPL2 MPZL2 GLIPR1 IRF2BPL ERG TP53INP1 DUSP2 TIPARP SPATS2L IL6ST SLC25A32 ITGA5 PROB1 ICOSLG TCF7L2 ARHGEF17 FNBP1 ZNF816-ZNF321P EIF5 JUNB INSYN2A IGF1R PRUNE2 ZYX ZNF233 KLF7 HECW2 SKAP1 OFD1 RAB21 PLAGL1 ITGA6 HLF HLA-DMA MZB1 ARL4C SPP1 GBP2 SLC2A3 BST2 MYO5C HLA-DRA HOXA3 MYH7B JAML ZFP36 TTN KCNQ1 IL24 PPP4R2 DUSP6 RICTOR RNF220 LY6G5B BTG2 NFKBIA HLA-DQB2 TRIO CFI GSN NPAS3 HBEGF PARP14 NKTR RGPD5 SYNE3 ABCA13 IDS NFATC4 SELL RFLNB AKNA SLC5A5 FGD5 NCKAP1 SIM2 OAS2 CCNH RC3H2 MTMR6 SBF2 INAFM2 PLEKHO1 INPP5D ZBTB4 CYTIP SMCHD1 LY96 USP36 TIAM2 VSIR RBPMS L3MBTL4 TNFAIP2 TIMP2 RCSD1 CYLD SNX10 SIRPA ANKRD28 PATJ TLCD5 INPP4B MDGA2 SETX MSI2 UBE2H PRAM1 RGL4 MCL1 TCIM PIK3C2B IFITM3 PLXND1 POU2F2 AFAP1L2 SP100 ZNF597 ANK3 FAM111A MME TACC1 ARSG PREX2 BAHCC1 HLX ARPC5L IQANK1 ATP10D HOPX SETBP1 CTSG ELN ALCAM SETD7 HIF3A MEF2C ATP8B4 TNRC6B EPB41L3 FHIP2A MIDN LDLRAP1 CSF3R SDK2 GFI1 GPRIN3 NAV1 CD44 PDE4B C19orf47 VAMP2 H1-0 NOG FBLN5 GAS7 HYDIN EGR3 TLR6 NPR3 BMP4 RAPGEF2 CSRNP1 BCL3 KAT6A U2AF1L4 ZNF83 BTN3A1 PHACTR1 ISCU INTS6 SYT1 SPIRE2 P3H4 JDP2 AREG SCAPER CD52 SFXN3 ANKRD36 PRDM16 ID2 MPO SESN1 CLCF1 ZC3H12A NKAIN2 CSGALNACT1 DOCK8 HLA-F EZR CYTH1 GRK5 FOSL2 ARRDC2 ARHGAP27 PIM3 FCMR FMNL1 LONRF1 PRKCH FLT3 TTC9 PER1 DUSP1 TNFSF8 JCHAIN CLEC14A LDB2 MEIS1 PROM1 KDM5B TMEM163 PDLIM3 CRHBP KLHL3 ADCY4 CRIM1 NAMPT CLIP4 NPDC1 RNF125 HLA-DPA1 DPYSL3 TMEM273 AASS ITM2B SFXN1 TXNIP MATN1 AKAP13 ANKRD13D KLF2 HABP4 PLCB1 GATA3 ELK4 YPEL5 RBM38 SHISA2 CD99 CD34 ATF3 SVIL F11R LRBA DDX60L CLEC2D PRKD2 SORBS3 GJA5 PARP8 FAM3C RANBP2 SPNS3 HLA-B TFEC ABCB1 SPINK2 CHRM3 MYH9 TCF4 TPT1 GFOD1 LSP1 AFF3 DYRK1A IL3RA ZKSCAN1 ZNF423 HES1 ERGIC1 MLLT3 LST1 PDE1A CALCOCO2 HYLS1 DDX17 DLGAP2 REL MCTP1 SOCS2 WSB1 IRGQ HLA-DOA PTK2B CDKN1A ADAM28 DCAF8 PLEC IRF1 LILRB2 PACS1 ARHGEF40 TRIM56 VAV3 KLF13 DMTF1 RASSF2 STX16 TOB1 ADGRG6 SLC2A5 ST3GAL6 ZFHX3 ST3GAL5 CHRDL1 PBXIP1 MN1 ADAM19 IRF8 GNA13 GIMAP2 SORL1 PLAC1 LDLRAD2 PPP1R16B PIK3R1 NKIRAS1 GNG11 PIK3CG ZNF397 PPP2R5C TNFRSF1A NRIP1 ISG20 LRCH1 ZNF532 PRKCB SPTBN1 TSSK4 DACT1 LIMCH1 PAWR PLEKHA1 PRSS2 WBP2NL PELI1 ODF2L PHF11 DENND5A FCHSD1 MCOLN2 ANKRD29 MDK MECOM FLT1 OGT ADA2 EPHA1 PRKAA1 C16orf54 TSC22D2 HLA-DRB1 VAMP5 XIRP2 TSC22D3 NINJ1 ITGA2 HIF1A TLCD2 ATXN7L3 SCN3A DST CCNL1 NPTX2 RIC3 SLCO3A1 PLAT GUCY1A1 YTHDC1 HMGA2 EGR1 CARD8 HHEX CNTRL SENP7 CLEC7A CD74 RASSF6 LPAR6 TNFRSF1B FOSL1 TRIM22 OPTN APPL1 HLA-E HLA-C RETREG1 RBM5 PKN2 DRAM1 JUP WDR91 FTH1 EMCN STYK1 NAGK LATS2 ELK3 BTG1 ZBTB21 FOS CXCL10 HDAC9 HLA-DQB1 CNOT11 HMGN1 KMT2E CBL GPR162 FLNB ATP8B2 IFI16 PRR5L CD48 SLC60A1 UTRN FOSB TFPI SNRK KLF10 TMEM140 FSIP2 KLHL24 SLC30A3 PTPRE VLDLR VIM ITM2C IRAK3 CCDC144A DICER1 IRAK2 SLC30A4 MARF1 NCALD INTU CTTNBP2NL CDA CFLAR ITSN2 HLA-DMB STARD9 MBNL1 HLA-DQA1 HNMT IGF2BP2 CYRIA PROCR SNX9 CEACAM4 TAMALIN NLRP1 LRRFIP1 TRPS1 MAML2 IFI44L CD109 RHPN1 HLA-A TAOK3 TMEM63A FXYD6 EZH1 CBX4 TARBP1 GBP4 LPP ZFP36L2 DAPK1 ETV3 H2BC21 DRC11 FOXO1 MAP3K8 ZNF467 MAST4 PTPRC LRRK1 PTGS2 BAALC ADGRG1 CXCR4 CPNE2 ME3

Column: NIHMS74384-supplement-Supplementary_table_8.xlsx-deg_MLP_vs_HSC_up-Unnamed_0; NIHMS74384-supplement-Supplementary_table_8.xlsx-deg_MLP_vs_HSC_up-hgnc_id; NIHMS74384-supplement-Supplementary_table_8.xlsx-deg_MLP_vs_HSC_up-hgnc_symbol
Caption: performed as described40. TaqMan assays (Applied Biosystems) are listed in Supplementary Table 2 and **8**
Genes (204): RHOH CTSW TRIB2 RXFP1 ZFP36L1 SNRNP70 RPLP2 ANKS3 CXCL16 LTB4R PITPNM2 CD3E KBTBD6 SNRPD1 CDK6 SPECC1 ZWINT FDPS PRMT2IP DUSP10 PRSS2 TRIAP1 CD99 MED12L SPNS3 SMARCA4 OSBPL3 TTC21A ATG4C HPGDS CXXC5 TMSB10 LCK CLNK PLA2G15 EIF4A1 NAT1 SDE2 CYTH4 ZNF683 H4C3 TRAK1 BDP1 NKG7 SLC12A6 TAF5 UBR7 TRAT1 MIPEP ZNF703 SLC4A4 ARRB2 CXCR4 LSAMP GNAS ADTRP KLRB1 ITGB2 CNTNAP2 RPS26 RAB11FIP4 SUSD1 TNFAIP3 LUC7L3 DHX8 CSN1S1 PAK1 LEF1 RGS1 SEC61A2 RPL6 SATB1 HCST MME GCNA PDE9A NIBAN3 PLP2 PRKCB MAP4K4 COTL1 SYK IL17RA PTGER4 TOX2 RUNX3 MAN1A2 EVL DVL1 CYFIP2 TSC22D1 FAT3 TTC3 PPAT CARD19 SMC3 ATP5F1E PPBP ZNF230 MPHOSPH8 CTPS1 KCNK17 SSR4 USP36 PACSIN1 AMHR2 WDR20 MED13L NOTCH3 NIN LRRC69 ARID5B NPTX2 TMEM156 RSRC1 SLITRK5 ZBTB18 HLA-B ACY3 CD22 SYN3 RAMAC PAG1 AIRIM ATOX1 WHAMM CCDC88B TCF3 DBR1 VAMP2 MPHOSPH10 ADA ITGAL TYROBP GSTP1 LDLRAD4 GTF3C4 SERPINF1 ADGRG5 ATPAF2 HAUS6 DNAL1 CCR7 AIF1 PLXNA2 FBRS SSH2 LSP1 MRPL22 SLC2A5 CRY2 ING5 FDFT1 ADGRE1 ARID1A BUD13 ZNF487 IL2RG ADGRE5 SPINK2 MZB1 MMP24OS NDUFB11 SPAG5 IL7R IL6R CDK8 MINAR1 MAP1A CDH9 FBXL20 JPT1 NCAPG2 IFNG NEGR1 SKA3 KIAA2013 POLR1C ZMAT3 C9orf78 SOX4 SON CCR9 ZNF304 DDAH2 ABCG2 LAT2 JCHAIN PIM2 JARID2 LST1 TMSB4X POP7 MYL4 SCN3A PALB2 MSR1 ANKHD1-EIF4EBP3 MRPL55 LSM7 CWC15 FMNL3 BAZ1A IRF8

Column: NIHMS74384-supplement-Supplementary_table_8.xlsx-deg_MLP_vs_MPP_up-Unnamed_0
Caption: performed as described40. TaqMan assays (Applied Biosystems) are listed in Supplementary Table 2 and **8**
Genes (191): RGS1 ATF7IP2 SCN3A SLC15A4 SEMA3C TCF3 IL17RA C2CD2L CD99 LST1 LSAMP PRSS2 LEF1 INO80 MZB1 SOX4 ZC3H13 SACK1D ACY3 GNAS DAZAP1 SYK CNOT1 CBX4 PIM2 NPTX2 PCDH12 TOP3A SON RANBP10 WDR53 SLC4A4 HLA-DMB HOXA5 GMIP BAHCC1 HHLA1 LSP1 LRRC43 JUND DVL2 ARHGAP25 ADGRE1 PFKFB2 HIVEP3 ZBTB18 CELF1 SLC2A5 ITGB2 CARD19 ATAD3B EIF4A1 HNRNPUL1 LDLRAD4 ATPAF1 TTC7A STX16 TSSC4 FAT3 KDM2A KIAA2013 GBGT1 RAMAC KCNK17 CD83 RBM14 BRIX1 PTPN2 ITM2C EVL TNFAIP3 FURIN OTUD1 SPNS3 AIF1 BCL2 SLC30A5 OCEL1 NUFIP2 UHRF1 PRMT2IP COTL1 NCDN NOTCH3 TRAT1 CXXC5 FOSB JCHAIN SPECC1 EIF3A ZNF133 NFKBIA HERPUD1 SATB1 TMEM156 RUNX3 ZNF430 ARRB2 CYTH1 MME CLMB CARF SMYD2 PALD1 CXCL16 HLA-B LY96 PITHD1 MAP3K7CL FAM133B PRKCB SMIM3 ZFAND2A TTC13 RRP9 SH2D3C HCST CXCR4 RHOH SLITRK5 VAMP2 PLA2G15 DOCK1 FBXO45 CENPO DOK2 DUSP1 MID1IP1 BAK1 TET1 CD22 LILRA2 DUSP10 SSBP3 HDIP1 SLC38A1 CPSF4 CYFIP2 SNRNP70 IFFO2 NSUN2 ADTRP MSR1 MDGA2 SSH2 SPINK2 TFE3 PACSIN1 PTGER4 LUC7L3 HVCN1 DGKQ PPP1R18 ANKS3 VNN2 ADGRE5 CCHCR1 IL6R DTX3 CD3E IL2RG TBC1D32 XPO1 GNG2 MAP4K4 HMGCS1 VHL SLC30A1 H3-3A DNM1 AFF1 ABCG2 NKG7 MEF2D KCNAB2 DIPK1A MEX3C ADGRG5 CLNK FMNL3 RHOT2 FDFT1 PLXNA2 CMC2 SPAG5 TYROBP TEX261 CCR9 CD72 ARHGAP27 IRF8

Column: NIHMS74384-supplement-Supplementary_table_8.xlsx-deg_MLP_vs_MPP_up-hgnc_id; NIHMS74384-supplement-Supplementary_table_8.xlsx-deg_MLP_vs_MPP_up-hgnc_symbol
Caption: performed as described40. TaqMan assays (Applied Biosystems) are listed in Supplementary Table 2 and **8**
Genes (192): PITHD1 LEF1 ATF7IP2 ADGRE1 IL2RG GBGT1 PTGER4 SSBP3 SLC15A4 DUSP1 SLITRK5 SPNS3 SON CCHCR1 DNM1 ZNF133 ITGB2 VHL PRMT2IP LST1 AFF1 BAHCC1 ARHGAP27 DVL2 ARHGAP25 SMYD2 PCDH12 DOK2 LDLRAD4 TRAT1 CLNK CD22 EVL CXXC5 SEMA3C NUFIP2 OCEL1 HCST SYK RHOH BAK1 FAT3 MME ADGRE5 MDGA2 IFFO2 HHLA1 SLC2A5 PRKCB LUC7L3 VAMP2 CD72 FOSB MSR1 ARRB2 LSP1 FBXO45 EIF3A RANBP10 NKG7 CARF UHRF1 KCNAB2 MAP4K4 SNRNP70 TNFAIP3 TOP3A HLA-B ADTRP MID1IP1 MEF2D DTX3 ZNF430 NSUN2 KCNK17 DOCK1 CYFIP2 ACY3 SATB1 CCR9 PACSIN1 OTUD1 TBC1D32 MZB1 KIAA2013 SLC38A1 TFE3 CLMB ZFAND2A ATAD3B SPINK2 CD99 TTC13 ANKS3 LSAMP SLC30A1 HLA-DMB ATPAF1 ZBTB18 CXCR4 CBX4 ADGRG5 HDIP1 LRRC43 PFKFB2 NOTCH3 FURIN TET1 DIPK1A NCDN NFKBIA MEX3C BRIX1 PALD1 RUNX3 SH2D3C WDR53 TMEM156 SPAG5 PLA2G15 STX16 INO80 COTL1 DAZAP1 TYROBP CARD19 C2CD2L TCF3 NPTX2 PIM2 H3-3A DGKQ RHOT2 ZC3H13 VNN2 TTC7A CD83 DUSP10 IL6R HOXA5 SCN3A PTPN2 FAM133B HNRNPUL1 MAP3K7CL SLC30A5 MT-ND1 AIF1 GNG2 JCHAIN BCL2 CD3E SACK1D ABCG2 GNAS RBM14 PPP1R18 RRP9 EIF4A1 FDFT1 PLXNA2 RGS1 PRSS2 CELF1 SOX4 KDM2A CMC2 HVCN1 SPECC1 SSH2 HIVEP3 IL17RA GMIP CPSF4 TSSC4 FMNL3 IRF8 CNOT1 SMIM3 LILRA2 SLC4A4 XPO1 HERPUD1 ITM2C HMGCS1 JUND RAMAC CENPO CYTH1 CXCL16 TEX261 LY96

Column: NIHMS74384-supplement-Supplementary_table_8.xlsx-deg_MLP_vs_LMPP_up-Unnamed_0; NIHMS74384-supplement-Supplementary_table_8.xlsx-deg_MLP_vs_LMPP_up-hgnc_id; NIHMS74384-supplement-Supplementary_table_8.xlsx-deg_MLP_vs_LMPP_up-hgnc_symbol
Caption: performed as described40. TaqMan assays (Applied Biosystems) are listed in Supplementary Table 2 and **8**
Genes (21): MACIR NCAPG2 ABCG2 RAD51 GLYCTK SLITRK5 MAML2 EPB42 NARS2 GPR137B AIRIM AMHR2 GPR183 JARID2 RPP38 CD2BP2 TMEM94 CABLES2 PCDH9 LYSMD1 CMPK2

Column: NIHMS74384-supplement-Supplementary_table_8.xlsx-deg_MLP_vs_CMP_up-Unnamed_0
Caption: performed as described40. TaqMan assays (Applied Biosystems) are listed in Supplementary Table 2 and **8**
Genes (330): CCDC85C PTGER4 ZNF703 MEX3C PANX1 VSIR PRSS2 MINAR1 MAPKBP1 CD34 MNT PACSIN1 LCK ACAP1 ZNF683 SLC4A4 LIMS2 ELK1 FFAR2 KCNMB1 HLA-DMB THBS3 DNAH1 TP53I11 LILRA1 IFNG SCN3A CIRSR WHAMM DDX17 CMC2 SACK1G MPHOSPH8 STARD9 TTC13 HCST SLC43A2 SPINK2 CBX7 GSTP1 CSN1S1 LPIN1 ITM2C TNFAIP3 CD6 CSGALNACT1 SLITRK5 RSPH4A VNN2 GLG1 AP2A2 CNOT1 SATB1 CD53 DNASE1 S100A12 LST1 ADGRE5 PRMT2IP PLXNA2 XIRP2 IRF8 CIMAP3 BAZ2A AFF3 MN1 ARAP2 CCDC6 ZSWIM8 RAB4B RASSF5 SLC13A4 NFKBIA PLEKHA2 CBX4 CWC15 TYROBP TNFRSF1B LDLRAD4 PHKA2 COBLL1 DDX6 TOX2 RGL4 GNAI2 BMF CCR9 SNAI1 AKAP13 SON TBX19 PPP1R18 EMP1 MRPL55 MPZL2 TRIOBP ARG1 TSC22D1 CLNK WASF2 GON4L HIVEP3 CNTNAP2 MACF1 KIAA2013 DUSP1 TOB1 SSBP3 SPNS3 NYNRIN SENP3 LSAMP SEPTIN9 ZNF444 ANKRD44 KLF6 PALLD MIDN FKBP15 IKZF1 EFCAB13 JUNB HNRNPUL1 INO80 RNF213 HLA-DQB1 SLC8A1 ANKRD26 CCDC88B MAN1A2 CCDC9B HLA-B SECISBP2 MAP2K1 IL6R TSC22D3 RAB11FIP4 LSP1 LY86 PER1 THNSL1 CYTH4 KLF13 STAT6 ARHGAP27 FBRS ZFP36L1 RXFP1 HOXA5 NCALD PFKFB2 OCIAD2 IL7R BCL6 JUND ATM SMAGP PDE9A CHD3 AFF1 HLX DDAH2 HDIP1 TCF7 PATJ PRKCB RAPGEF1 FAM222B MB GNA12 ATP10A RBPMS MDGA2 SPON1 BCL10 HHLA1 GFOD1 CIRBP MVK FBXO38 CCL4L2 CARD19 NHSL2 FDFT1 TLE5 JARID2 GNG11 PDE7A RNF220 SPECC1 EZH1 BTG1 HLA-C BAALC DOCK10 LTB ABCA6 CYFIP2 ARRB2 FAT3 IGF2R SH2D3C DENND6B JAML CXCR4 STK4 ITPR1 KCNK17 SLC2A5 ANKRD11 PIM3 IQGAP2 RBM38 RAB31 CXXC5 MLLT6 TXNIP C2CD2L IER2 ABCA13 LUC7L3 CXCL16 DHFR2 LGMN IGF1R RERE UMODL1 GNAS LGSN PLXND1 ATF7IP2 NOTCH3 C5AR1 CSRNP1 RUNX3 ADGRG3 DYNLL2 REN TNS3 SLC38A1 LY96 HLA-A TRPS1 MBD6 PDLIM2 CLMB RBM17 SOX4 DUSP4 GARRE1 CXCL10 CNTNAP1 ADTRP FFAR1 ZYX OSTN SETD1B MSR1 NPTX2 MZB1 CAMK2G ELP5 ADA ELAVL4 MEF2D ARNT2 DYRK2 ANKS3 NIBAN3 VAMP2 JCHAIN USF2 ANXA3 SSH2 SYN3 MEF2C LRCH1 ARHGAP25 AMPH USP36 FOSB ITGAL CDH9 ZBTB18 MED13L TCF4 NCOA7 CD99 SMIM3 NKIRAS1 DIP2B PLPPR2 LILRB2 CDYL IDS TENM1 SLC60A1 MAML2 RPS6KA2 CD22 MME CCR7 ACY3 EVL ZNF836 ABCG2 VPS13D HES1 SETD7 SDE2 YTHDF1 IGF2BP2 CD74 SEC62 ST3GAL1 SYK TNFAIP2 IL16 MAP3K11 KDM2A ADD1 IRF1 ZNF843 CYTH1 LTB4R AIF1 CD52 CSK SLC35E1 NEGR1

Column: NIHMS74384-supplement-Supplementary_table_8.xlsx-deg_MLP_vs_CMP_up-hgnc_id
Caption: performed as described40. TaqMan assays (Applied Biosystems) are listed in Supplementary Table 2 and **8**
Genes (329): MIDN RBM38 ADD1 RUNX3 CCDC88B COBLL1 MED13L CXCL16 CSRNP1 TOX2 SLC60A1 CNTNAP1 CLMB KLF13 CD99 MBD6 GNAS TP53I11 SMAGP MAP3K11 RBPMS EMP1 RAPGEF1 BTG1 HLA-DMB ELK1 NCOA7 SOX4 KLF6 UMODL1 RAB4B LCK TNS3 HES1 TNFAIP3 DHFR2 SNAI1 DDX6 SPON1 FOSB SH2D3C MLLT6 CDH9 PANX1 CYTH4 HLA-C CD74 CCL4L1 IL7R LY96 CSK YTHDF1 RGL4 SLC2A5 HLA-B MAML2 MN1 ARAP2 NPTX2 HHLA1 HLX RAB31 SMIM3 MEF2D ABCA6 ADGRE5 HLA-DQB1 PRKCB ANKRD26 CMC2 CXCR4 CXXC5 MB IL16 ANKS3 DUSP4 LSAMP ELAVL4 NEGR1 GLG1 HOXA5 LGMN JUND CHD3 BAALC SPNS3 IGF1R PDLIM2 BAZ2A MAP2K1 SPINK2 IRF1 LILRA1 MAPKBP1 SLC38A1 AIF1 C5AR1 PHKA2 RERE PACSIN1 LGSN HIVEP3 IFNG CIMAP3 DDX17 MNT RBM17 CBX7 LST1 IQGAP2 XIRP2 EFCAB13 FKBP15 MME HDIP1 AFF3 SON VNN2 SLC13A4 FFAR2 SLC43A2 ARG1 ABCA13 NCALD STAT6 SETD1B ZNF836 RXFP1 PATJ MINAR1 ATP10A OCIAD2 FBRS RNF213 BCL10 USP36 PTGER4 ZBTB18 MRPL55 MPZL2 LPIN1 TSC22D1 ZNF683 ADA OSTN DYNLL2 GFOD1 PALLD PER1 HLA-A CCDC9B RSPH4A SLC8A1 MZB1 ITGAL WASF2 AFF1 TXNIP SACK1G DNASE1 TSC22D3 NFKBIA HCST ADTRP ELP5 VPS13D SLITRK5 CSN1S1 CD6 ZYX DDAH2 TCF4 CCDC6 PIM3 SECISBP2 KCNK17 ZSWIM8 TCF7 SYN3 FFAR1 LILRB2 IER2 IRF8 PLXND1 CDYL LY86 SDE2 ITM2C C2CD2L GON4L SLC4A4 PLXNA2 LUC7L3 RAB11FIP4 MAN1A2 CD22 CIRSR TENM1 EZH1 NKIRAS1 VSIR S100A12 TNFRSF1B PLEKHA2 EVL MDGA2 JARID2 TOB1 FAT3 THBS3 IDS ADGRG3 DOCK10 TBX19 SYK TRPS1 GNG11 KDM2A GSTP1 SPECC1 CWC15 SSH2 JUNB ZFP36L1 CIRBP IKZF1 DENND6B TRIOBP MEX3C MEF2C RNF220 SSBP3 LTB DNAH1 AMPH TLE5 JCHAIN BMF PDE9A ABCG2 LTB4R CCR9 HNRNPUL1 FDFT1 ARNT2 AKAP13 ACAP1 CCR7 ACY3 CYTH1 MSR1 TNFAIP2 IGF2BP2 CARD19 PDE7A CCDC85C STARD9 DIP2B CNOT1 GNA12 FAM222B CBX4 SETD7 AP2A2 CYFIP2 LRCH1 ARRB2 LDLRAD4 ITPR1 IL6R JAML CLNK NYNRIN SLC35E1 SCN3A MVK RPS6KA2 ARHGAP25 CAMK2G USF2 PRMT2IP PPP1R18 THNSL1 KCNMB1 PRSS2 MPHOSPH8 SATB1 ANXA3 CD52 CXCL10 CD53 CSGALNACT1 ZNF843 LSP1 PFKFB2 TYROBP LIMS2 IGF2R KIAA2013 VAMP2 ANKRD44 ARHGAP27 ATF7IP2 NIBAN3 GARRE1 BCL6 NHSL2 ZNF444 GNAI2 INO80 STK4 REN DYRK2 RASSF5 SEC62 ANKRD11 CD34 TTC13 NOTCH3 ST3GAL1 SENP3 FBXO38 DUSP1 ATM SEPTIN9 ZNF703 CNTNAP2 MACF1 WHAMM

Column: NIHMS74384-supplement-Supplementary_table_8.xlsx-deg_MLP_vs_CMP_up-hgnc_symbol
Caption: performed as described40. TaqMan assays (Applied Biosystems) are listed in Supplementary Table 2 and **8**
Genes (328): HES1 MLLT6 DDX6 SLC2A5 PANX1 LY86 WASF2 IGF1R TSC22D1 CSGALNACT1 AP2A2 VAMP2 CYFIP2 NHSL2 MED13L VSIR CXCL16 RBM17 MPZL2 JUNB SLC60A1 CYTH1 CDH9 MAPKBP1 CBX4 TYROBP ARHGAP27 TXNIP IGF2R ZYX KIAA2013 STARD9 FOSB DDAH2 REN LTB4R THNSL1 MZB1 BTG1 NEGR1 GNA12 PHKA2 AFF1 ITM2C TOB1 SLC35E1 LUC7L3 CYTH4 HHLA1 CIRBP DYRK2 TOX2 SLC38A1 PDE7A CD22 RNF220 ARNT2 LILRB2 CARD19 ZNF683 TTC13 HLA-DMB CWC15 CDYL ANKRD11 DYNLL2 MEF2D LRCH1 SPECC1 IRF1 SENP3 CIMAP3 MVK INO80 VPS13D AKAP13 LPIN1 CCR9 SMIM3 ZBTB18 NFKBIA LCK LSP1 PALLD NCALD HCST SLC8A1 ANKRD44 SYK MINAR1 ATF7IP2 IGF2BP2 IDS SLC13A4 DENND6B ARHGAP25 CXCR4 PLXNA2 HNRNPUL1 CD34 CXCL10 RSPH4A ARAP2 ITGAL PER1 CCDC9B CNOT1 KCNMB1 BAZ2A ACAP1 SYN3 FFAR1 MRPL55 ZNF444 DUSP1 IRF8 FBRS MB PDE9A ANKS3 CXXC5 PATJ USP36 SEC62 SPON1 NPTX2 TSC22D3 STK4 PPP1R18 ABCA6 ELK1 CIRSR ELP5 AFF3 TLE5 WHAMM NOTCH3 FDFT1 LGSN SECISBP2 BCL6 AIF1 HLA-DQB1 CBX7 LST1 HLA-C CAMK2G BCL10 ATP10A ARG1 CSRNP1 PRMT2IP ADGRE5 MAP2K1 C2CD2L GSTP1 RPS6KA2 ABCA13 TCF4 NKIRAS1 PLEKHA2 TRIOBP DIP2B LTB RBM38 USF2 KLF6 EZH1 CSN1S1 SLC4A4 ZSWIM8 HLA-A IFNG HOXA5 TENM1 FAT3 ADA CD53 DHFR2 LILRA1 NCOA7 ZFP36L1 RUNX3 GNG11 GNAS ADGRG3 FBXO38 TBX19 EVL MAML2 MIDN TNFRSF1B RASSF5 ANXA3 SOX4 MSR1 SMAGP SETD7 BAALC CCR7 MPHOSPH8 MAN1A2 DNAH1 MN1 XIRP2 TRPS1 LDLRAD4 CD74 SDE2 IL7R MACF1 EFCAB13 GARRE1 PTGER4 FFAR2 GFOD1 IKZF1 GNAI2 TCF7 PRSS2 DOCK10 SLC43A2 CCL4L1 PRKCB CNTNAP2 SCN3A RAB31 RAPGEF1 C5AR1 ZNF703 SSH2 LIMS2 CLNK SATB1 DUSP4 UMODL1 THBS3 NYNRIN PLXND1 RGL4 ATM MDGA2 ITPR1 CCDC88B SH2D3C IQGAP2 DDX17 CMC2 PACSIN1 MME COBLL1 TNFAIP2 CCDC85C EMP1 OSTN KLF13 ANKRD26 ADTRP PIM3 FKBP15 SNAI1 MEF2C SPINK2 MBD6 RBPMS VNN2 FAM222B GLG1 STAT6 ADD1 CD52 ZNF843 YTHDF1 LSAMP LY96 NIBAN3 SSBP3 CD99 JCHAIN SETD1B HIVEP3 MAP3K11 RAB11FIP4 SPNS3 CCDC6 CSK BMF KCNK17 PFKFB2 JUND RNF213 IL16 MEX3C TNFAIP3 HLA-B ARRB2 SON IER2 RAB4B SACK1G CLMB SLITRK5 ELAVL4 CD6 HLX RXFP1 CNTNAP1 MNT ST3GAL1 DNASE1 RERE PDLIM2 CHD3 TP53I11 IL6R JARID2 OCIAD2 ABCG2 S100A12 TNS3 KDM2A ZNF836 AMPH ACY3 LGMN JAML GON4L HDIP1
